Paper: PMC9636699
Gene lists read by software from the paper's tables and supplementary files (Rummagene). Names were converted to human gene symbols, whatever the organism studied; row order is not kept.

Column: 13578_2022_917_MOESM9_ESM.docx-2-Name
Caption: CRISPR gRNAs for TET1, TET2, TET3 and DNMT3B are listed in Additional file **9**  Additional file 9: Tables S1–S7
Genes (15): CDX2, EOMES, FOXA1, GAPDH, GATA4, HAND1, KLF4, NANOS3, PAX6, POU5F1, PRDM1, SOX2, TBXT, TFAP2C, TFCP2L1

Column: 13578_2022_917_MOESM9_ESM.docx-4-Antibody
Caption: CRISPR gRNAs for TET1, TET2, TET3 and DNMT3B are listed in Additional file **9**  Additional file 9: Tables S1–S7
Genes (8): ALPL, DNMT3B, NANOG, POU5F1, PRDM1, SOX17, SOX2, TFAP2C
